Paper: PMC6984341
Source: Rummagene, which extracts columns of genes from supplementary tables. Genes are given as human symbols even where the study used another organism, and not in the table's order.

Column: peerj-08-8455-s011.xlsx-Sheet1-Unnamed_2
Caption: All sequences obtained in this study were submitted to GenBank. A best-fitting model matrix (**Table S2**)  A best-fitting model matrix for 13 PCGs  Click here for additional data file
Genes (12): MT-CO2, MT-ATP8, MT-CO1, MT-ND4, MT-ND6, MT-CO3, MT-ND2, MT-ND5, MT-ATP6, MT-ND1, MT-ND3, MT-ND4L
